Gene lists read by software from the paper's tables and supplementary files (Rummagene). Names were converted to human gene symbols, whatever the organism studied; row order is not kept.

Genes (5): ST6GALNAC4, C4A, C2, C3, PLEKHM1
Column: pone.0053598.s003.pdf-0-Molecular_clade
Caption: Accession numbers of the 18S and 28S rRNA sequences of cysts are given in **Table S1**  Information about the cysts collected in this study and the acantharian species used for the molecular phylogeny. Species and order names, and GenBank accession numbers of the 18S and 28S rRNA gene are given. Code names in bold indicate that the sample have been collected in a sediment trap.(PDF)  Click here for additional data file

Paper: PMC3543462
